Source: Rummagene, which extracts columns of genes from supplementary tables. Genes are given as human symbols even where the study used another organism, and not in the table's order.

Genes (6): AHCY, AMD1, CCL2, IL6, MAT2A, SMS
Column: ZJOM_16_2292375.nxml--Gene
Caption: for qPCR were synthesized and provided by GenScript and the sequences are shown in **Table 1**  Primer sequences used for real-time PCRMAT2AAMD1SMSAHCYIL-1βTNF-αIL-6MCP-1Actin

Paper: PMC10732205
